Paper: PMC12179538
Gene lists read by software from the paper's tables and supplementary files (Rummagene). Names were converted to human gene symbols, whatever the organism studied; row order is not kept.

Column: main.nxml-Table_2-Symbol
Genes (9): ANGPTL4, BCL3, BIRC3, CCL2, CXCL2, CXCL5, MMP7, TFPI2, VCAM1
